Gene lists read by software from the paper's tables and supplementary files (Rummagene). Names were converted to human gene symbols, whatever the organism studied; row order is not kept.

Genes (17): CDK4, PMS2, CCND1, ALK, PTEN, SMARCA4, EGFR, ROS1, KRAS, MET, ERBB2, BCL2L11, MYC, PIK3CA, PARP1, BRCA2, CDKN2A
Column: mmc1.pdf-14-TP53

Genes (17): RB1, MET, BRCA2, TP53, CDK4, PIK3CA, SMARCA4, PTEN, ERBB2, APC, CDKN2A, CCND1, KRAS, BCL2L11, STK11, MYC, EGFR
Column: mmc1.pdf-15-0; mmc1.pdf-15-Unnamed_3

Paper: PMC12358657
